Paper: PMC12429465
Source: Rummagene, which extracts columns of genes from supplementary tables. Genes are given as human symbols even where the study used another organism, and not in the table's order.

Column: ijms-26-08610.nxml-Table_1-Gene_Name
Genes (8): ACTG1 MRPL18 POM121C RPS18 RPS27 TOMM5 TPT1 YTHDF1

Column: ijms-26-08610.nxml-Table_2-Unnamed_0
Genes (11): ATP5PD CD63 DAD1 EEF1G HINT1 MIDN NANS RPL19 RPL31 RPS5 TSPO

Column: ijms-26-08610.nxml-Table_2-Selected_Tissue_Type
Genes (10): ATP5PD CD63 DAD1 EXOSC4 MIDN RPL31 RPLP0 RPS3 RPS5 RPS9
